Paper: PMC12615435
Gene lists read by software from the paper's tables and supplementary files (Rummagene). Names were converted to human gene symbols, whatever the organism studied; row order is not kept.

Column: Table2.xlsx-Sheet1-M1
Genes (78): ACHE, ACP5, ADAMDEC1, ADGRE1, ADGRE2, AIF1, AIM2, APOBEC3A, APOBEC3G, APOL3, AQP9, BCL2A1, BIRC3, C1orf54, C3AR1, CCL14, CCL18, CCL19, CCL4, CCL5, CCL8, CCR5, CCR7, CD38, CD4, CD40, CD80, CD86, CHI3L1, CHI3L2, CLEC2D, CLIC2, CXCL10, CXCL11, CXCL9, CYP27B1, DHX58, EBI3, FLVCR2, GPR183, HCK, HESX1, HLA-DOB, HLA-DQA1, IDO1, IFI44L, IL2RA, IL4R, IL7R, IRF8, KYNU, LAG3, LAMP3, LILRB2, LST1, LY86, MMP25, MMP9, MNDA, MSC, NOD2, PLA1A, PLA2G7, PTGIR, RASSF4, RSAD2, SAMSN1, SIGLEC1, SLAMF1, SLC15A3, SLC2A6, SOCS1, SPIB, TLR2, TLR8, TNFAIP6, TNFRSF4, TNIP3

Column: Table2.xlsx-Sheet1-M2
Genes (63): ACP5, ADAMDEC1, AIF1, ATP8B4, C1orf54, C3AR1, C5AR1, CCL13, CCL14, CCL18, CCL23, CCL4, CCL8, CD180, CD209, CD300A, CD37, CD4, CD68, CD86, CFP, CHI3L1, CHST15, CLEC10A, CLEC4A, CLEC7A, CLIC2, DPEP2, EGR2, FCGR2B, FPR3, FRMD4A, GPR183, HCK, HLA-DQA1, HRH1, IGSF6, IRF8, KYNU, LILRB2, LST1, LY86, MMP9, MNDA, MS4A6A, NCF2, NPL, P2RY13, PIK3IP1, PLA2G7, PTGER2, PTGIR, QPCT, RASGRP3, RENBP, RNASE6, SAMSN1, SIGLEC1, SLAMF8, SLC15A3, TLR2, TLR8, TREM2
